Paper: PMC6011598
Source: Rummagene, which extracts columns of genes from supplementary tables. Genes are given as human symbols even where the study used another organism, and not in the table's order.

Column: 13104_2018_Article_3504.nxml--Gene_name
Caption: dead cells, with five dissociated tumor samples showing a drop in absolute numbers of **1**  Transcriptomic comparison between fresh TNBC cells and their freeze/thawed counterpartsENSG00000116690ENSG00000207587ENSG00000200367ENSG00000207732ENSG00000258928ENSG00000117228ENSG00000272034ENSG00000201839ENSG00000176222ENSG00000200413ENSG00000202560ENSG00000077420ENSG00000278123ENSG00000152583ENSG00000196458ENSG00000238142ENSG00000165202ENSG00000263972ENSG00000110318ENSG00000140992ENSG00000206979ENSG00000199130ENSG00000119630ENSG00000212296ENSG00000164619ENSG00000186063ENSG00000269028ENSG00000230020ENSG00000204131ENSG00000171951ENSG00000186103ENSG00000207634ENSG00000006042ENSG00000188396ENSG00000185483ENSG00000231431ENSG00000233016ENSG00000177757ENSG00000174450ENSG00000149452ENSG00000126787ENSG00000108344ENSG00000197461ENSG00000249709ENSG00000198382ENSG00000258441ENSG00000213398ENSG00000136867ENSG00000186575ENSG00000087253ENSG00000187840ENSG00000284179ENSG00000145191ENSG00000119231ENSG00000111206ENSG00000106415ENSG00000112759ENSG00000134532ENSG00000166689ENSG00000163125ENSG00000110429ENSG00000106524ENSG00000100239ENSG00000124198ENSG00000163156ENSG00000064651ENSG00000185015ENSG00000170340ENSG00000172164ENSG00000137558ENSG00000158604ENSG00000228716ENSG00000137804ENSG00000105193ENSG00000110063ENSG00000100221ENSG00000136897ENSG00000159348ENSG00000124216ENSG00000117724ENSG00000059573ENSG00000101457ENSG00000171848ENSG00000019995ENSG00000100412ENSG00000200530ENSG00000221303ENSG00000085721, ENSG00000278494ENSG00000134278ENSG00000075711ENSG00000119314ENSG00000178896ENSG00000084090ENSG00000132155ENSG00000159399ENSG00000123374ENSG00000101670ENSG00000176593ENSG00000108846ENSG00000163814ENSG00000198380ENSG00000006210ENSG00000137166ENSG00000204019ENSG00000117461, ENSG00000278139ENSG00000173120ENSG00000157191ENSG00000137269ENSG00000185000ENSG00000119787ENSG00000031698ENSG00000196517ENSG00000198417ENSG00000159055ENSG00000123575ENSG00000101294ENSG00000143319ENSG00000141198ENSG00000253710ENSG00000115109ENSG00000139083ENSG00000115183ENSG00000116514ENSG00000197409ENSG00000112699ENSG00000137522ENSG00000166900ENSG00000143476ENSG00000213694ENSG00000165997ENSG00000163017ENSG00000213024ENSG00000198742, ENSG00000284126ENSG00000198901ENSG00000206418ENSG00000117602ENSG00000173848ENSG00000198925ENSG00000145386ENSG00000197822, ENSG00000273814ENSG00000170525ENSG00000134709ENSG00000156970ENSG00000135392ENSG00000101849ENSG00000173801ENSG00000131747ENSG00000176407ENSG00000153551ENSG00000100985ENSG00000116299ENSG00000197329ENSG00000135912ENSG00000145354ENSG00000161202ENSG00000107897ENSG00000161981ENSG00000157992ENSG00000131389ENSG00000166411ENSG00000197903ENSG00000078018ENSG00000214530ENSG00000205771ENSG00000106397ENSG00000127989ENSG00000183723ENSG00000111707ENSG00000143375ENSG00000160678ENSG00000213064ENSG00000198455ENSG00000109062ENSG00000141574ENSG00000172893ENSG00000137462ENSG00000181896ENSG00000088325ENSG00000138101ENSG00000138795ENSG00000132849ENSG00000156802ENSG00000130396ENSG000 [...]
Genes (224): FAM199X, DSC2, STARD7, SENP5, NHSL2, DNTTIP1, UVRAG, TFAP2A, MAL2, ACBD5, MIS18A, SNRNP25, AIDA, LEF1, ZNF404, CDCP1, KDM2A, RPS16, SNTB1, MT1F, TRAPPC3, CYB5R1, MBOAT2, ZNF564, SNAI1, SLC22A8, ITGA6, DTL, CMTM7, VTCN1, ZRANB1, CHMP4C, BMPER, YKT6, DYNLT4, DHFR, SORT1, DSG2, DHCR7, SFT2D2, PDGFA, SPIRE1, AFDN, DSP, TTLL4, IL24, FUCA1, CX3CL1, SLC31A2, DTNB, RRN3, TMEM238, SPINT1, DLG1, NF2, BUB1B, PLEKHB2, AHR, SLC44A2, JOSD1, CDH1, PELI1, SPARCL1, TGFBI, H3C4, OSTF1, PRIM1, NECAP2, MET, HOOK1, GABRP, FDCSP, SULF2, KPNA2, TOM1L1, SCG2, IDH3A, EIF2B5, DEFB1, GLYATL2, CA13, MRPL50, H2BC14, ALDH18A1, KCMF1, ZNF605, ESRP1, NHERF1, TMEM106C, SMURF1, NUP62, ETV6, LPCAT2, PIK3R3, PLOD3, DGAT1, RAB12, PGF, SLC6A9, CEP126, PRG4, MTERF1, S100A8, ST14, ALG11, H2BC12, HK2, S100A1, CISD2, TPX2, OR1Q1, GMDS, APBB1IP, MAP2, KRTCAP3, PDPK1, LCAT, APOBEC3C, PROM1, PPP6R2, CT83, SECTM1, RRM2, B3GNT2, ACTG2, RCAN3, ACO2, BBOX1, TMED4, SLC7A5, CTNND1, S1PR3, ARL5B, FBXO3, ATG9A, GBP1, SLC6A6, PI15, TMEM98, ARGFX, TBL1X, CMTM4, TMEM167B, ITGB6, ATAD2, HM13, ANKMY2, F11R, CLDN7, ZNF101, LRRC1, JUP, SLC31A1, ZXDB, ABCC3, SCNM1, GFPT1, PRC1, CCNA2, GOLGA6L2, EPPK1, MMP7, EFNA1, SLC12A2, H4C3, SPINT2, PFKFB3, SOX5, CDC42SE2, NUSAP1, BAIAP2L1, NET1, ARFGEF2, DLGAP5, RNF121, RAF1, EPB41L5, CYP1B1, ITGB4, CDK2, CENPF, PATJ, CGN, LIPG, ROR1, TNFRSF12A, PTBP3, ISG20L2, OCLN, PHF5A, KRT6B, GLCCI1, PTPRJ, STARD10, MMP9, QSOX1, EIF4EBP1, TM4SF1, ELAPOR1, PIP4K2C, SLC29A1, TLR2, ITGA3, TANC1, SLC26A2, DNAJC14, DCPS, PSMD3, PLEKHA7, SUDS3, ZNF670, TSPAN13, RPRD2, RNF19B, DVL3, EXOSC4, HID1, ATP1B1, FOXM1, ATL2, STX3, DUSP10, FOXP4, TOP2A

Column: 13104_2018_Article_3504.nxml--ENSEMBL
Genes (220): LCAT, SLC12A2, ZNF564, SPINT1, FUCA1, FDCSP, ATP1B1, BMPER, HID1, APOBEC3C, ALG11, CHMP4C, TOM1L1, VTCN1, ITGA6, ZXDB, ROR1, CTNND1, APBB1IP, DLG1, EIF4EBP1, S100A1, B3GNT2, NUSAP1, ITGB4, TFAP2A, DVL3, TPX2, GABRP, DSP, H3C4, ATG9A, OR1Q1, CDH1, TMEM167B, SCG2, RAF1, QSOX1, PGF, AFDN, GLYATL2, SNAI1, PTBP3, PFKFB3, SLC29A1, MT1F, MAP2, CDK2, PLEKHB2, S1PR3, PDPK1, TNFRSF12A, SLC26A2, SLC6A6, RPS16, PI15, SPARCL1, CLDN7, BBOX1, MAL2, LPCAT2, STARD7, F11R, PATJ, BUB1B, ACO2, HK2, SLC44A2, TTLL4, LIPG, PTPRJ, NET1, PRC1, DTNB, HOOK1, FBXO3, PRIM1, SFT2D2, ALDH18A1, KCMF1, IL24, CMTM7, SOX5, ST14, GOLGA6L2, TOP2A, TRAPPC3, SUDS3, PDGFA, PPP6R2, ETV6, DYNLT4, MBOAT2, KRT6B, LEF1, SARS1, STARD10, CX3CL1, SULF2, NUP62, HM13, EFNA1, RPRD2, ZNF670, FOXM1, ELAPOR1, H2BC14, PHF5A, CGN, FOXP4, CYB5R1, NF2, DNTTIP1, SPINT2, SENP5, DGAT1, ANKMY2, NECAP2, SLC22A8, TLR2, DEFB1, CDC42SE2, RNF19B, ATAD2, JUP, GLCCI1, DHFR, DSC2, MRPL50, RNF121, AIDA, SLC7A5, SLC31A1, TANC1, SNTB1, AHR, SECTM1, ACTG2, CT83, DLGAP5, KDM2A, PROM1, ZNF605, CMTM4, TM4SF1, ITGB6, ARFGEF2, EXOSC4, TMEM238, ZNF404, STX3, TGFBI, PIP4K2C, H4C3, DHCR7, YKT6, S100A8, CEP126, ARL5B, ARGFX, DUSP10, ZNF101, KRTCAP3, TBL1X, PSMD3, ABCC3, CDCP1, ISG20L2, DTL, MTERF1, ACBD5, PLOD3, PRG4, NHSL2, MMP7, TMEM98, SORT1, IDH3A, TMED4, SNRNP25, H2BC12, RAB12, CISD2, CA13, ESRP1, KPNA2, PELI1, OSTF1, FAM199X, RCAN3, ITGA3, NHERF1, CCNA2, BAIAP2L1, TMEM106C, EPB41L5, DSG2, ZRANB1, EPPK1, MET, SPIRE1, EIF2B5, TSPAN13, SLC6A9, GBP1, JOSD1, UVRAG, RRM2, DCPS, CYP1B1, DNAJC14, GFPT1, PLEKHA7, ATL2, GMDS, MIS18A, LRRC1, SLC31A2, MMP9, CENPF
